Source: Rummagene, which extracts columns of genes from supplementary tables. Genes are given as human symbols even where the study used another organism, and not in the table's order.

Genes (10): BACH1 CYP2E1 GSTM1 GSTT1 HLA-DQA1 HLA-DQB1 MAFK NAT2 NOS2 SOD2
Column: v1.xml-Table_1-Gene

Paper: PMC4970941
